Gene lists read by software from the paper's tables and supplementary files (Rummagene). Names were converted to human gene symbols, whatever the organism studied; row order is not kept.

Genes (463): ATP6AP2, SEPTIN4, LRPAP1, PYGB, P4HA2, PANX1, ITGA3, ATP1B3, EPHX2, SERINC3, CHN1, ENPP2, SLC6A8, TMX4, NEU1, CASTOR1, DUSP10, MDP1, H2BC21, G6PD, ADAM9, MFAP2, ITPRID2, SERPINE2, SEMA7A, CYBRD1, SERPINA1, LMAN2, NR4A1, ERBB2, NINJ1, CD276, MDK, ME1, CARD19, CDKN1A, CAVIN1, TOB2, KCNK15, ECM1, CD58, ATXN7L3B, ACOT8, TRIM47, ABHD16A, DDR1, AGA, TBC1D10A, CTSA, ARF3, RAB34, CRELD1, RRP8, NNMT, SELENOM, ATRAID, TFAP2C, GAA, XBP1, COL9A3, USP11, GLCE, EGR3, TOLLIP, CD109, SLC16A3, KCNN4, MAOB, FLNA, YIPF2, VASN, NDRG1, GEM, LOXL2, MSI2, AMOTL1, KIAA1217, APPL2, CDC50A, SH3TC2, KLHL21, ACP2, TMBIM4, SERTAD1, RHBDD2, MRPS6, SLC35F5, SLC16A4, MATN2, FAM3C, ARL4D, OS9, CHPF2, CD9, LRP12, RHOB, UPP1, PERP, GOLM1, SPHK1, PKIG, HSPA1B, BCAP29, RNF128, TCTN1, SELENOP, HEXA, SPAG4, ANK2, FAP, CAPG, ZMYND8, C4A, SLC39A14, RXRG, GSTT2, GLT8D1, ITFG1, ITGA7, FAM114A1, BACE2, TMBIM1, CNTN1, PLEKHB1, C2, MFGE8, PIM3, SEMA3B, MIA, LRP1, CAVIN3, ITGB3, PKM, PRSS23, BTBD19, CTSB, AHNAK, SPP1, TNFRSF12A, ATP1B1, MTCH1, PLOD1, CAPN5, FAM234A, PCSK1, RAB40B, ACOT11, CLU, TSC22D1, MT1M, GALNS, SERINC2, JAM3, SH2D4A, MAGEH1, SGCE, PIGU, CALU, CD59, FGFR1, NAMPT, RTP4, MAFF, MAGEA12, TNS3, EMC1, TENT5A, TSKU, FKBP9, NSG1, PDIA6, ABTB2, MAGEA3, IGFBP7, MAGEC1, PRNP, BMX, SLC35A2, ABCB9, HPCAL1, GSN, IFNGR2, CDH19, SYPL1, CERS5, DEPP1, SVIP, KIAA1755, B4GALT7, GPRC5A, TMED9, CFI, ANXA1, GLUD2, FGFRL1, MAGEA1, TRIML2, SRC, COL16A1, CNIH3, TCP1, PPIC, TBC1D8, PLSCR4, CPVL, TCEAL9, ICAM1, UBE2E3, CSGALNACT1, FCGR2A, SEMA4B, MAEL, APOC2, SSBP2, THEM6, CST3, ARHGAP32, NECTIN2, TPD52L1, CHI3L1, TCN1, LOXL3, SLC5A3, SLC20A1, CTNNA1, DUSP6, ERGIC1, NBR1, ATP6V1C1, FADS3, TMT1B, SLC26A2, MAP1B, CERS2, TIMP3, SHROOM2, EDEM2, SCCPDH, LTBP3, SDC4, CREB5, SPON2, ATP6V0E2, DUSP4, MYO1C, IL1RAP, AHR, TIMP1, HSPA9, TMEM63B, SELENBP1, CHPT1, FBXO32, PHB1, CWC15, NUCB1, MT1E, DCBLD2, WBP2, LRRC59, RNH1, GSTT2B, ATF3, CREG1, BAMBI, RPN2, ACSL1, PROS1, MLLT11, CYP2J2, P3H1, CHRNA6, DBN1, GNS, PFKL, RIPK4, HSPA1A, RASD1, BST2, TRIB1, RAMP1, NFKBIL1, CTNNAL1, STOML1, CSAG1, CTTNBP2, PRR4, DAG1, THBD, PRDX2, MAGEA6, SERPINA5, EGR1, IFRD1, IER3, FNDC3B, ETV4, GADD45A, LY6E, PLOD2, PGRMC1, MT1G, EMC3, SNX9, TNFRSF1A, RNF24, CDH2, KIAA1549L, TF, SERPINI1, RCN1, IFI35, ANO6, SLC1A5, LANCL1, SGCB, RIN1, TMED7, SLC1A1, TCAF1, TNC, NRN1, PLD3, ALDH1A1, CD151, RCN2, POLE4, CERCAM, EMP1, CLIC4, MCHR1, PPL, SORCS1, SETD4, MT2A, G6PC3, PHLDA1, PIGF, B3GAT3, SERPINA3, SUMF1, HSPG2, SLC39A7, LHFPL2, EGR2, PC, HMGCL, BAG6, SLC35A5, ROBO1, PHETA2, ITIH6, APLP2, CFAP298, PLCB1, MAGEC2, A2M, PLK2, SURF4, MICALL2, RALA, ITGB8, XAGE1A, MELTF, MRAS, HAGH, LOXL4, MFAP3L, EFNA1, DDRGK1, TM4SF1, SMYD5, IGF1R, DCTN4, ASPH, AMD1, EPDR1, FZD6, EMC7, SGK1, AGTRAP, EPB41L2, HYAL2, GNPTG, SPARC, TMED1, PEG10, MAGEA2B, AZGP1, IFI6, DDR2, SIL1, PRCP, ADM, HSD17B4, RNASE1, CHPF, RTKN, IL17RC, SLC38A6, PIGT, XAGE1B, ITGA6, CCPG1, KLF4, ATP9A, USP53, GGCX, NPC1, TNFRSF21, LYRM9, LGMN, DNAJA4, PCDHB13, GRAMD2B, CEBPD, SMIM3, NEDD9, P4HA1, HTATIP2, DNAJB4, XPO7, GSTM1, SDF4, CKAP4, ABHD12, CSPG4, ARC, FSTL3, TMTC2, RDH5, TPD52, BMERB1, CTSO, ITGAV, BMPR1B, CPQ, TJP1, FKBP10, SPRY4, NOL3, RTN4, SYNM, NFE2L1, HSPA13, SMOX, ACTN4, SEC13, LAMP2, EXT2, LMAN1, MFSD1, GABARAPL1, DNASE1L1, DAAM2, DDIT3, QSOX1, SLC20A2, TMEM205, SLC22A4, TXNRD1, CEACAM1, AFAP1
Column: ADVS-12-2406624-s002.xlsx-Table_S2-Unnamed_37

Genes (145): CCDC69, IFIT1, ANKRD65, RGL2, ARHGEF12, CDC42EP3, YPEL3, KLF7, ABCD4, TSPAN12, LHFPL6, RNF13, MYLK, BTN3A2, SRSF7, DUSP1, ERG, OLFML2A, SPATS2, RAPGEF1, ATRX, FAM43A, ARID5A, SOCS5, ITPR1, ZNF503, KBTBD2, PELO, RBP1, PITPNC1, ZNF281, TRIOBP, SERPINH1, FAM241A, LGALS8, MEOX1, TIFA, KLC1, IFIT3, EPHX1, PLAU, NR1H2, DUSP5, PEA15, SLC2A3, MX1, CBR3, OAS2, TGFB1, TBCD, PDE2A, VAMP3, CDKN1A, RRAS, PTPRE, ELOVL5, TINAGL1, BAG3, IFI44, TNFRSF1A, FYTTD1, CSRP2, RND1, GALNT18, VGLL4, TMEM70, LBH, TSR2, ABL2, NAMPT, ABI3, ADAMTS4, CCND3, MPZL2, CCL2, RSRP1, ICAM1, SPRY4, TCIM, KLF9, SAV1, SERTAD3, TAP1, NECAP2, NECTIN2, VAT1, LAP3, DLC1, PLK2, BCLAF1, LRRC32, IGFBP6, YAF2, MCAM, PRDM1, LMCD1, YPEL2, RFLNB, SNAI1, SSH1, HLA-F, ARID4B, FLOT1, PNRC1, GJA1, SASH1, IRF1, ZFHX3, DPYSL3, LRMDA, APOLD1, SLCO2A1, PRKCH, AKIRIN2, ZC3HAV1, CHSY1, IFI44L, NCOA3, WWTR1, HNRNPH3, GBP4, NDRG1, SNTB2, HTRA1, CRK, TNFAIP2, ARHGEF1, GINM1, HAT1, SMURF2, GATA2, SHC1, BMPR2, PLSCR1, IRF7, MAP3K8, PMP22, MGAT1, BAZ1A, SOCS2, LUZP1, IRF9, BHLHE40, IRF2BPL, BNIP3L
Column: ADVS-12-2406624-s002.xlsx-Table_S2-Unnamed_38

Genes (109): ITGB3, PURB, ATRAID, HIPK2, HNRNPC, GRIK2, FOXA1, KDM6B, LY6D, PEA15, TGFBI, MAP2K6, NDRG1, PNPT1, BHLHE40, SELENBP1, KLF4, SOX2, PGR, SMAD1, SREBF1, HTRA1, SMARCB1, PPP2R1A, HEPACAM, CD82, PPP2R5A, RBL2, ATG10, ABI3, TBPL1, FGFR1, CDC6, HDAC1, ING5, CEBPB, RELA, BCL2L2, CDK5, SALL1, PDZD2, RTN4, HSPA9, EGLN1, BMPR2, DUSP1, DHRS2, ARID4B, NFKBIA, NOTCH3, PITX1, PEBP1, METTL14, DLC1, IFI16, NRSN2, SMAD5, SPIN1, BMP4, PINX1, TAGLN, MAD1L1, MVP, GNMT, ARRB1, CAPNS1, FBXO22, DAO, YPEL3, PROX1, RBM38, ERBB2, UBTD1, GEMIN2, MT1G, JUNB, RRP8, CHEK1, SFN, IGFBP1, MNX1, TIGAR, NINJ1, PRKCH, IRF7, TP53, CDK5R1, SOX5, WNT5A, BCLAF1, CDKN1C, MST1, SRSF1, SPARC, TMEM9B, FGFR3, MINK1, TOP3A, GADD45G, MARCKS, CREG1, ZCCHC10, RBP1, ATRX, PEX19, PHB1, CDKN2B, BTG1, STAT6
Column: ADVS-12-2406624-s002.xlsx-Table_S3-Table_S3_The_genelist_of_FSS

Genes (18): CTLA4, ARG1, IL1A, IFNG, CD163, CDKN2A, MRC1, IL6, IL1B, CDC6, TNF, TGFB1, CCL5, CD80, CCL2, CDKN1A, PDCD1, GZMB
Column: ADVS-12-2406624-s002.xlsx-Table_S10-Table_S10_Primers_in_qRT-PCR_analysis

Paper: PMC11831569 (part 10 of 10)
